Gene lists read by software from the paper's tables and supplementary files (Rummagene). Names were converted to human gene symbols, whatever the organism studied; row order is not kept.

Genes (7): IL10, ADAM17, IL6ST, IL17A, SOCS3, STAT3, IL6R
Column: mmc1.docx-0-CPM_Protein
Caption: Multimedia component 1

Genes (15): FOSB, NFKB2, IL6R, IL6ST, CISH, STAT3, IL10, ADAM17, CXCL8, TNF, JUN, FOS, CEBPB, IL1B, NFKB1
Column: mmc1.docx-4-Gene_1; mmc1.docx-5-Gene_1; mmc1.docx-6-Gene_1
Caption: Multimedia component 1

Genes (14): IL10, TNF, FOSB, IL6R, FOS, JUN, CISH, CXCL8, NFKB1, NFKB2, STAT3, CEBPB, IL6ST, IL1B
Column: mmc1.docx-4-Gene_2; mmc1.docx-5-Gene_2; mmc1.docx-6-Gene_2
Caption: Multimedia component 1

Paper: PMC8009526
